Gene lists read by software from the paper's tables and supplementary files (Rummagene). Names were converted to human gene symbols, whatever the organism studied; row order is not kept.

Genes (377): A2M, ABCA5, ABHD5, ABRA, ACE2, ADA, ADAMTS17, ADAMTS8, ADK, AEN, AGBL5, AKAP12, AMMECR1, ANK1, ANKRD18A, ANKRD55, ANXA4, AP1S1, APLP1, AQP3, AREG, ARL4C, ARMC9, ASCC3, ASTN2, ASXL1, ASXL3, ATF3, AVPR1A, BACE1, BAX, BDNF, BICD1, BIK, BMP2K, BOD1L1, BTBD19, BTG1, BTG2, BTG3, C1orf105, C21orf91, CA2, CARNS1, CASP3, CCDC141, CCDC148, CCDC3, CCDC90B, CD109, CD55, CD9, CDH8, CDKN1A, CEP85L, CHODL, CITED1, CLCN5, CLDN1, CMBL, COBLL1, COL27A1, CPE, CRTAC1, CSGALNACT1, CTBS, CTSB, CXCL14, DCLK1, DCP1B, DDB2, DDX5, DEPDC7, DGKI, DHRS2, DHRS3, DNAI3, DNAJA4, DNER, DPYSL4, DRAM1, DSEL, DUSP4, DUSP6, EGFR, EI24, ELK3, ELL2, ELL3, ELOVL4, ELOVL7, ENC1, ENDOD1, ENSA, EPB41L4B, EPHA2, EPHA3, ETNPPL, ETV5, F11R, FAM43A, FAS, FBXO22, FBXO32, FDXR, FEZ1, FGFR2, FLRT2, FNDC3B, FUCA1, GABRB2, GAD1, GADD45A, GAL, GALNT5, GAS1, GCH1, GDF15, GFOD1, GLS2, GNAS, GNG11, GPNMB, GPR37, GPR85, GPR87, GPX1, GRIA1, GSDME, GSTP1, H1-0, H1-2, H2AC11, H2AC12, H2AC13, H2AC15, H2AC16, H2AC17, H2AC18, H2AC19, H2AC4, H2AC7, H2AC8, H2AJ, H2BC12, H2BC12L, H2BC21, H2BC9, H3-3A, H3-3B, H3C1, H3C10, H3C11, H3C12, H3C2, H3C3, H3C4, H3C6, H3C7, H3C8, H4C1, H4C11, H4C12, H4C13, H4C14, H4C15, H4C16, H4C2, H4C3, H4C4, H4C5, H4C6, H4C8, H4C9, HAS2, HCFC1R1, HERC5, HES6, HSPA4L, ICAM4, ID1, IGFBPL1, IKBIP, INO80C, INPP1, ISYNA1, ITGA1, ITGA2, ITM2A, JAG1, KCNJ2, KCTD12, KIF5C, KIT, KITLG, KLF5, KLHL4, KRT19, L3MBTL3, LACC1, LIMS3, LIX1, LONRF3, LOXL4, LRPAP1, LSR, LYPD1, MAF, MAFB, MAL2, MAP2, MASP1, MCOLN3, MDM2, MELTF, MFAP3L, MFGE8, MGARP, MICALL1, MMP1, MSX2, MYLIP, MYO10, MYO1E, MYO5B, MYOT, NABP1, NADSYN1, NAV3, NEFL, NELL2, NOPCHAP1, NOVA1, NPY1R, NQO1, NR0B1, NRCAM, NRG1, NRIP3, NTN1, OAZ3, OSBPL3, OTOGL, OXR1, PAIP1, PAPSS2, PAQR6, PAQR9, PCDH20, PCDH8, PCDH9, PCNA, PCSK5, PDK4, PDLIM3, PEDS1, PEDS1-UBE2V1, PELO, PEX39, PHLDA1, PIP4K2A, PLK2, PLK3, PMAIP1, POLH, PPIA, PPM1D, PPM1E, PPM1H, PRAG1, PRKX, PROCR, PROM1, PRPS2, PRSS23, PSTPIP2, PTGER4, PTP4A1, PYGL, QPCT, RABL2A, RABL2B, RAD51C, RAI2, RAP2B, RAPGEF5, RBP1, RDH10, RERG, RETSAT, RGCC, RGS17, RGS2, RGS5, RNF144B, RNF182, RNF8, RNPEP, RPS27L, RRM2B, S100A13, SAT1, SCG5, SCN4B, SDC1, SEL1L3, SERPINB1, SERPINE2, SERPINI1, SESN1, SESN2, SGIP1, SGK1, SH3GL2, SHC4, SHPK, SLC16A6, SLC4A11, SNAP25, SORD, SOX9, SPATA18, SPRY2, SPRY4, SRGAP2B, SRSF8, ST6GALNAC2, STAT1, STING1, STK17A, STK38L, SULF2, SYCE1L, TAP1, TENT5C, TEX30, TFPI2, THBD, THBS4, TIGAR, TLE1, TMEFF2, TMEM158, TMEM47, TMEM68, TMEM87B, TMT1A, TMX4, TNFRSF10A, TNFRSF10B, TNFRSF10C, TNFRSF10D, TNFRSF11B, TP53I3, TP53INP1, TRAF4, TRIAP1, TRIM22, TRPV1, TSPAN11, TTC39C, UBASH3B, UBE2V1, UBR5, UNK, UPP1, USP18, VMP1, XPC, XPR1, XRCC4, ZCCHC12, ZFYVE16, ZMAT3, ZNF423, ZNF561, ZNF79
Column: 204_2016_1668_MOESM2_ESM.xlsx-Transcriptomics_data-DOX-DEG-Transcriptomic_data-Doxorubicin_induced_differentially_expressed_genes
Caption: Supplementary material 2 (XLSX 46 kb)

Genes (484): ABCA8, ABCC6, ACOX2, ACTA1, ADAMTS9, ADGRL3, ADSS1, AFAP1L1, AFF3, AIG1, ALDOC, ALMS1, ANK2, ANKRD9, ANLN, ANO4, APOBEC3B, APOL2, AQP1, ARG2, ARHGAP23, ARRB1, ART3, ASNS, ASPH, ASPM, ATP1A2, ATP1B4, AURKA, AURKB, B3GALT2, BARD1, BBOF1, BCAP29, BCAT1, BCL11A, BEND5, BIRC5, BORA, BRINP3, BRIP1, BTN3A2, BUB1, BUB1B, C11orf21, C4orf46, C5orf34, CACNA2D2, CADPS, CASQ2, CCDC28B, CCDC34, CCDC69, CCNA2, CCNB1, CCNB1IP1, CCNB2, CCNE2, CD36, CDC20, CDC25A, CDC25C, CDC6, CDCA2, CDCA3, CDCA5, CDCA7L, CDK1, CDKN2C, CDKN3, CDON, CEBPG, CENPA, CENPE, CENPF, CENPH, CENPK, CENPM, CENPN, CENPU, CENPW, CEP112, CEP192, CEP295, CEP55, CHAF1A, CHCHD6, CHEK1, CHEK2, CIP2A, CISD3, CKAP2, CKAP2L, CKM, CKS1B, CNN1, COL11A2, COL13A1, COL16A1, COL8A1, COL9A1, CORIN, COX6A2, CRIP1, CRIP2, CSPG5, CTDSPL, CTNNA3, CUX2, CXXC5, DACT3, DAND5, DBF4, DCTPP1, DDIAS, DDR2, DEPDC1, DES, DIRAS2, DLC1, DLGAP5, DMD, DOK6, DOK7, DPYSL2, DSCC1, DSN1, DTL, E2F8, ECT2, EDNRA, EFEMP2, EFHC2, EFNA2, EFNB3, EIF4EBP1, EMP2, EMP3, ENO2, ENOSF1, ERBB3, ERBB4, ERC2, EXOSC6, EXOSC8, FABP3, FAM111B, FAM114A1, FAM133A, FAM13A, FANCD2, FANCI, FAR1, FBXL22, FBXO17, FBXO40, FBXO5, FEN1, FGF1, FGF12, FGF7, FHL2, FITM1, FNDC5, FOXM1, FRAS1, FRMD5, FSBP, FXYD6, G2E3, GALNT16, GAS2L3, GEMIN2, GGH, GINS1, GINS2, GJA5, GNG7, GPC6, GPM6B, GPR157, GPR22, GPT2, GPX8, GSE1, GTSE1, H2AX, HAPLN1, HAUS4, HAUS6, HDAC9, HELLS, HEY2, HHATL, HIF3A, HILPDA, HIP1, HJURP, HMGB1, HMMR, HNRNPU, HOPX, HOXC6, HRC, HRK, HSF1, IFIT1, IGFBP5, IL17RD, IL1R1, INF2, INHBA, INHBE, INTU, IQGAP3, IRX4, ITGB3BP, JAK2, JAZF1, KCNH2, KCNIP4, KCNK3, KCNN2, KCNQ1, KIF11, KIF14, KIF15, KIF18A, KIF18B, KIF20A, KIF20B, KIF23, KIF2C, KIF4A, KLF9, KLHL9, KNL1, LDAF1, LDB3, LDLRAD4, LEFTY2, LGALS1, LGALS3BP, LIMS2, LIN9, LMOD2, LMOD3, LPL, LRRC17, LRRC2, LSM3, LSM5, MACROD2, MAD2L1, MAP3K5, MB, MBD4, MCAM, MCM10, MCM2, MCM3, MCM5, MCM6, MCM7, MELK, MGAT4C, MIPOL1, MIS18BP1, MKI67, MMP23B, MND1, MPHOSPH9, MSH2, MSS51, MT1E, MT1F, MT1HL1, MT1X, MT2A, MYBL1, MYC, MYCN, MYH6, MYH7, MYL2, MYL3, MYOM1, MYOM2, NAPRT, NAT1, NBN, NCAPG, NCAPG2, NCAPH, NDC80, NEK2, NFIB, NFIC, NME1-NME2, NME2, NME3, NME4, NMRK2, NOL3, NPR3, NRAP, NREP, NRTN, NUDCD2, NUDT16, NUF2, NUPR1, NUSAP1, NXPH2, OIP5, OLFML2A, ORC6, P2RY14, PAICS, PAPPA, PAQR8, PBK, PCK2, PCLAF, PDE1C, PDZD2, PER3, PGAM2, PHF19, PHGDH, PHIP, PIEZO1, PIMREG, PKIG, PLCE1, PLCXD3, PLK4, PLP2, PLXNA4, PNMA2, POLA1, POLE2, POPDC3, PPP1R16A, PRC1, PRDM16, PRIM1, PRIMA1, PRR11, PRTFDC1, PRXL2B, PSAT1, PTX3, PYGM, QDPR, QKI, RAB30, RABGAP1L, RACGAP1, RAD51AP1, RAD54B, RADX, RANBP17, RAP1GAP2, RASGRP2, RCAN2, REEP6, RFC3, RFC5, RIMKLA, RMI2, RNASEH2A, RNF207, RNF6, ROBO2, ROGDI, RORA, RPL22L1, RPL39L, RRAD, RRM2, RUMY1, RUMY2, RUMY4, RYR2, S100A16, S100A4, SARS2, SCLT1, SCN2B, SCN5A, SDK1, SEC14L5, SELENOM, SELENOP, SEMA6D, SFRP1, SGCA, SGCG, SGO2, SH3BGR, SHCBP1, SHD, SHMT2, SIGIRR, SLC16A3, SLC1A1, SLC25A12, SLC27A6, SLC35D3, SLC35F6, SLC44A1, SLC4A4, SLC5A1, SLC67A1, SLC7A1, SLC8A1, SLCO3A1, SLF1, SMC2, SMC4, SNX10, SNX24, SPAG5, SPC25, SPEG, SPHKAP, SPTBN1, SRL, STAU2, STIL, STMN2, SUCNR1, SULF1, SULT1E1, SUPT20H, SUSD5, SYNPO2, TCAP, TCF19, TENM2, TGFB1I1, TGFBR3, THEM4, TIFA, TIMELESS, TIPIN, TK1, TMEM139, TMEM178A, TMEM185B, TMEM220, TMEM40, TMEM45A, TMEM74, TNNI1, TNNI3, TNNT1, TOP2A, TPX2, TRIB3, TRIP13, TSPO, TTK, TTYH2, TUBA1B, TUBB, TUBE1, TXLNB, UBE2C, UBE2T, UCP2, UHRF1, ULK4, VCAM1, WARS1, WNT5A, WWOX, XIRP2, YEATS4, ZFP36L1, ZNF367, ZNF850, ZWINT
Column: 204_2016_1668_MOESM2_ESM.xlsx-Transcriptomics_data-DOX-DEG-Unnamed_1
Caption: Supplementary material 2 (XLSX 46 kb)

Genes (620): A2M, ABCA5, ABHD15, ABRA, ABTB3, ACE2, ACTN1, ADA, ADAMTS17, ADAMTS8, ADAMTSL1, ADGRA2, ADGRB2, ADGRD1, ADGRG6, ADK, AEN, AGBL5, AKAP12, AKIP1, ALDH1A3, AMMECR1, AMN1, AMOTL1, ANK1, ANKRD18A, ANKRD55, ANXA4, AP1S1, APAF1, APLP1, ARHGAP28, ARL4C, ARMC9, ASCC3, ASTN2, ASXL1, ASXL3, ATF3, ATOX1, ATP13A1, ATP2B1, ATP6V0A2, AVPR1A, B3GNT7, BACE1, BAX, BBS4, BBS7, BCL6, BDNF, BEX2, BHLHE41, BICD1, BIK, BLCAP, BLOC1S2, BMP2K, BOD1L1, BTBD10, BTBD19, BTG1, BTG2, C11orf96, C1orf105, C21orf91, C5orf46, CA2, CAMK1D, CARNS1, CASP3, CCDC148, CCDC28A, CCDC3, CCDC80, CCDC90B, CCN2, CD24, CD55, CDH8, CDIP1, CDKN1A, CDKN2B, CEMIP2, CEP85L, CHODL, CLCN5, CLDN1, CLU, CNFN, COBLL1, COL27A1, COL4A6, COLEC12, CPE, CPT2, CR2, CREG1, CRTAC1, CSGALNACT1, CSRP1, CTBS, CTSV, CXCL14, CXXC4, CYFIP2, CYP46A1, DAB2, DACH1, DACT1, DCP1B, DDB2, DDR1, DDX5, DENND4C, DEPDC7, DHRS2, DHRS3, DIXDC1, DKK1, DNAI3, DNER, DPYSL4, DRAM1, DSC3, DSEL, DUSP4, DUSP6, DYNLT2, DYNLT3, EAF1, ECPAS, EFHD1, EGFR, EI24, EID2B, ELAVL1, ELK3, ELL2, ELL3, ELOVL4, ELOVL7, ENC1, ENDOD1, ENTPD7, EPB41L4B, EPHA2, EPHA3, ERLEC1, ERO1B, ESYT2, ETNPPL, ETV5, EXOC6B, F11R, F8, FAM107B, FAM120C, FAM13C, FAM184A, FAM89A, FAM91A1, FAS, FBXO22, FBXO32, FBXW7, FDXR, FERMT1, FEZ1, FGFR2, FIBIN, FJX1, FKBP1B, FLNA, FLNB, FLRT2, FOS, FREM1, FSCN1, FST, FUCA1, FZD7, GABRB2, GAD1, GADD45A, GALNT5, GAS1, GCH1, GDF15, GDNF, GFOD1, GFRA3, GLIPR2, GLS, GLS2, GNAI1, GNL1, GPC3, GPC4, GPNMB, GPR143, GPR161, GPR37, GPR85, GPR87, GPRASP1, GPX1, GSTP1, H1-0, H1-2, H2AC11, H2AC12, H2AC13, H2AC14, H2AC15, H2AC16, H2AC17, H2AC18, H2AC19, H2AC25, H2AC4, H2AC6, H2AC7, H2AC8, H2AJ, H2BC12, H2BC12L, H2BC21, H2BC5, H2BC9, H3-3A, H3-3B, H3C1, H3C10, H3C11, H3C12, H3C2, H3C3, H3C4, H3C6, H3C7, H3C8, H4C1, H4C11, H4C12, H4C13, H4C14, H4C15, H4C16, H4C2, H4C3, H4C4, H4C5, H4C6, H4C8, H4C9, HABP4, HAND1, HAS2, HCFC1R1, HCN1, HERC4, HERC5, HES1, HMCES, HRAS, HS6ST2, HSD17B1, HSPA4, HSPA4L, ICAM4, ID1, ID2, ID4, IFRD1, IFT20, IGFBPL1, IKBIP, INA, INO80C, INPP1, INTS6L, IQGAP1, IRS2, ISCU, ISL1, ITGA1, ITGA2, ITGB6, ITM2A, ITPR1, JAG1, KCNJ2, KCTD1, KCTD12, KIF3B, KIF5C, KIT, KLF4, KLF5, KLHL12, KLHL29, KLLN, KRR1, KRT19, L3MBTL3, LACC1, LAMA1, LAYN, LEF1, LGMN, LIF, LIFR, LIMK2, LIX1, LMO4, LOC728392, LONRF3, LRP10, LRP4, LRPAP1, LRRC8B, LRRFIP2, LSR, LYPD1, LYRM1, LYRM9, MAB21L2, MACROH2A1, MAF, MAFB, MAGI2, MAL2, MAN2C1, MAP2, MARVELD2, MASP1, MCOLN3, MDK, MDM2, MDN1, MECOM, MEST, MFAP3L, MFGE8, MGARP, MICAL2, MICALL1, MIMS2, MMAA, MMP2, MORC4, MOXD1, MTURN, MYLIP, MYLK, MYO10, MYO1B, MYO1D, MYO5B, MYO6, MYOT, NABP1, NADSYN1, NAP1L1, NATD1, NAV3, NEFL, NELL2, NOG, NOL4L, NOPCHAP1, NPY1R, NQO1, NR0B1, NRCAM, NRG1, NRIP3, NSF, NTM, NTN1, NUAK2, NUDT5, OAZ3, OGA, OSBPL3, OTOGL, OXR1, PAIP1, PAPSS2, PAQR6, PAQR9, PCDH8, PCDH9, PCNA, PCSK5, PDE4A, PDK4, PDLIM3, PEDS1, PEDS1-UBE2V1, PELI1, PEX39, PGM3, PHLDA1, PHLDA3, PHPT1, PIGF, PIGL, PIGT, PIP4K2A, PKDCC, PLEKHA6, PLK2, PLK3, PLXNB2, PLXNC1, PMAIP1, PMS1, PODXL, POGLUT2, POLH, POLR2A, POLR2L, POMZP3, PPIA, PPM1D, PPM1E, PPM1H, PPP1R21, PPP2R2C, PRAG1, PRKX, PROM1, PROSER2, PRPS2, PRRT1, PRSS23, PSTPIP2, PTBP3, PTCH1, PTGER4, PTP4A1, PTPRZ1, PXK, PYGL, QPCT, RAB15, RABL2A, RABL2B, RAD51C, RAI2, RAP2B, RAPGEF5, RASGRP1, RASL11B, RBM45, RBP7, RDH10, REPS2, RERG, RETSAT, REV3L, RFTN1, RGCC, RGMA, RGS17, RGS2, RGS5, RHOBTB1, RNF144B, RNF182, RNF19B, RNF8, RNPEP, RPRD1B, RPS19, RPS27L, RPS6KA2, RRM2B, RTL5, RWDD2A, S100A10, S100A13, SAC3D1, SBF1, SCD5, SCN4B, SDC1, SECISBP2, SERINC5, SERPINB1, SERPINB9, SERPINE2, SERPINI1, SESN1, SESN2, SESTD1, SGIP1, SH3GL2, SHC4, SHISA2, SHPK, SIDT2, SLC16A14, SLC16A6, SLC22A17, SLC26A2, SLC30A1, SLC4A11, SLC4A8, SLC8A3, SLF2, SMG1, SNAP25, SNCAIP, SORCS1, SORD, SOX5, SOX9, SPATA18, SPRY1, SPRY4, SRGAP2, SRGAP2B, SRSF8, SSPN, ST6GALNAC2, STAC, STING1, STK17A, STK38L, STOX2, SULF2, SYCE1L, SYN2, SYNE1, SYNM, SYT17, TAF3, TAP1, TAPT1, TBX2, TDRP, TENT5C, TET1, TEX30, TFPI2, TGIF1, THBD, THBS4, TIGAR, TLE1, TLE4, TM7SF3, TMEFF2, TMEM158, TMEM176B, TMEM68, TMEM87A, TMT1A, TNFRSF10A, TNFRSF10B, TNFRSF10C, TNFRSF10D, TNFRSF11B, TP53I3, TP53INP1, TPBG, TPK1, TPM1, TPP2, TRAF4, TRDN, TRIAP1, TRIM22, TRIM36, TRPC4, TRPV1, TRUB1, TSGA10, TSLIG3C, TSPAN11, TSPAN2, TTC39C, TXNL1, TXNRD1, TYSND1, UACA, UBASH3B, UBE2V1, UBE3B, UBR5, UCHL1, UNK, UPP1, USP18, VMP1, VOPP1, WDFY3, XKR6, XPC, XPNPEP3, XPR1, XRCC4, YBX3, ZBED11, ZCCHC12, ZFYVE16, ZMAT1, ZMAT3, ZNF117, ZNF37A, ZNF423, ZNF561, ZNF596, ZNF706, ZNF763, ZNF79, ZP3
Column: 204_2016_1668_MOESM2_ESM.xlsx-Transcriptomics_data-DOX-DEG-Unnamed_3
Caption: Supplementary material 2 (XLSX 46 kb)

Genes (742): AAMDC, ABCA8, ABCC6, ABCC9, ABHD2, ACAT2, ACOT7, ACOX2, ACTA1, ADAMTS6, ADD2, ADGRL3, ADGRL4, ADSS1, AFAP1L1, AGL, AGT, AHNAK2, AIG1, AK4, AKAP13, ALDOC, ANK2, ANKRD9, ANLN, ANO4, APOBEC3B, APOL2, AQP1, ARAP3, ARG2, ARRB1, ASNS, ASPH, ASPM, ASPN, ASS1, ATAD2, ATP1A2, ATP1B4, AURKA, AURKB, B3GALT2, BARD1, BBOF1, BCAP29, BCAT1, BCL11A, BEND5, BHLHE40, BIRC5, BLM, BNIP3, BOLA3, BORA, BRCA1, BRINP3, BRIP1, BTN3A2, BTN3A3, BUB1, BUB1B, C11orf21, C12orf57, C17orf75, C18orf54, C4A, C4B, C4orf46, C5orf34, C7, CACHD1, CACNA1G, CACNA2D2, CADPS, CALM1, CALM2, CALM3, CASQ1, CASQ2, CAVIN4, CBX5, CCDC28B, CCDC34, CCDC69, CCL2, CCNA2, CCNB1, CCNB1IP1, CCNB2, CCND2, CCNE2, CCSER2, CD36, CDC20, CDC25A, CDC25B, CDC25C, CDC45, CDC6, CDC7, CDCA2, CDCA3, CDCA5, CDCA7L, CDCA8, CDIN1, CDK1, CDK4, CDKN2C, CDKN3, CDON, CDT1, CEBPG, CENPA, CENPE, CENPF, CENPH, CENPK, CENPL, CENPM, CENPN, CENPU, CENPW, CEP192, CEP295, CEP55, CEP70, CHAF1A, CHEK1, CHEK2, CIP2A, CISD3, CISH, CKAP2, CKAP2L, CKLF, CKLF-CMTM1, CKM, CKMT2, CKS1B, CKS2, CLIC1, CMYA5, COL11A2, COL13A1, COL15A1, COL1A1, COL1A2, COL21A1, COL8A1, COL9A1, CORIN, COX6A2, CPAP, CPS1, CRIP1, CRIP2, CSPG5, CTNNA3, CXCL12, CXXC5, CYBRD1, DACT3, DAND5, DBF4, DBP, DCK, DCTPP1, DDIAS, DDIT4, DDR2, DEPDC1, DES, DHCR24, DHCR7, DIPK1B, DIRAS2, DLAT, DLGAP5, DMD, DNA2, DOK6, DOK7, DPYSL2, DPYSL3, DRC8, DSCC1, DSN1, DTL, DUT, E2F8, ECHDC2, ECT2, EDA, EDNRA, EEF1A2, EFCAB11, EFEMP2, EFHC2, EFNA2, EFNB3, EIF4B, EIF4EBP1, ELOVL6, EMP3, ENDOG, ENO1, ENO2, ENO3, ENPP5, EPM2A, EPRS1, ERAP2, ERBB3, ERBB4, ERC2, ERO1A, ESPL1, EXO1, EXOSC6, EXOSC8, FABP3, FADS2, FAH, FAM111B, FAM114A1, FAM13A, FANCD2, FANCI, FAR1, FBN1, FBXL22, FBXO17, FBXO40, FBXO5, FEN1, FGF1, FGF11, FGF12, FGF7, FHL2, FIGN, FITM1, FNDC5, FOXM1, FRMD5, FSBP, FSD2, FUOM, FXYD1, FXYD6, G2E3, GALNT18, GAS2L3, GCK, GEMIN2, GGH, GINS1, GINS2, GINS3, GJA1, GJA5, GLUL, GM2A, GNG7, GPC6, GPI, GPR157, GPR22, GPSM2, GPX7, GPX8, GSE1, GSTM3, GTSE1, H2AX, HAPLN1, HAUS4, HAUS6, HDAC9, HELLS, HEY2, HHATL, HIF3A, HILPDA, HJURP, HJV, HLA-DPB1, HMGB1, HMGB2, HMGCS1, HMMR, HOPX, HOXC6, HRC, HRK, HSF1, HSPB7, IFI27L2, IFI30, IFIT1, IGF2, IGFBP3, IGFBP5, IL11RA, IL1R1, INF2, INHBA, INHBE, INPP4B, INS-IGF2, INSIG1, INSR, INTS7, INTU, IQGAP3, IRX4, ITGA4, ITGB3BP, JAK2, JAZF1, JDP2, KALRN, KCNH2, KCNIP4, KCNJ3, KCNJ4, KCNK3, KCNN2, KCNQ1, KDELR3, KIF11, KIF14, KIF15, KIF18A, KIF18B, KIF20A, KIF20B, KIF22, KIF23, KIF2C, KIF4A, KIFC1, KISS1R, KLF9, KLHL42, KLHL9, KNL1, KNSTRN, KNTC1, KPNA2, LARP6, LDB3, LDHA, LDLR, LDLRAD4, LEFTY2, LGALS1, LGALS3BP, LIN9, LMO2, LMOD2, LMOD3, LOXL1, LPL, LRR1, LRRC17, LRRC2, LRRC39, LRRC49, LSM3, LSM5, LSS, LUM, LXN, MACROD2, MAD2L1, MAN1C1, MAP3K5, MB, MCAM, MCM10, MCM2, MCM3, MCM4, MCM5, MCM6, MCM7, MELK, MFAP4, MGAT4C, MGP, MIS18A, MIS18BP1, MKI67, MLF1, MLIP, MMP23B, MND1, MPHOSPH9, MPP1, MSH2, MSS51, MT1X, MT2A, MT3, MYBL1, MYC, MYCN, MYH6, MYH7, MYL10, MYL2, MYL3, MYL6B, MYL7, MYOM2, MYPN, MZT1, NAT1, NBN, NCAM1, NCAPG, NCAPG2, NCAPH, NDC80, NDE1, NDRG2, NEIL3, NEK2, NFATC1, NFIB, NFIC, NLGN1, NME1-NME2, NME2, NME3, NME4, NMRK2, NNT, NOL3, NOP53, NPR3, NRAP, NREP, NRN1, NRTN, NUCB2, NUDT1, NUDT4, NUDT4B, NUF2, NUPR1, NUSAP1, OBSCN, OIP5, OLFML2A, OPLAH, ORC6, OSBP2, P2RX1, P2RY14, PACSIN1, PAICS, PAPPA, PAQR8, PARP2, PBK, PCLAF, PDE1C, PDE4D, PDE4DIP, PDE7A, PDGFD, PEG10, PER3, PFKM, PGAM2, PGAP2, PGP, PHF19, PHGDH, PHIP, PHLDB2, PIEZO1, PIMREG, PITPNM3, PKIB, PKIG, PLAUR, PLCE1, PLCG2, PLCXD1, PLCXD3, PLD1, PLEKHA2, PLK4, PLP2, PLXNA4, PNMA2, POLA1, POLA2, POLE, POLE2, POLQ, PON2, POPDC3, POSTN, PPFIA4, PPP1R16A, PPP1R3A, PRC1, PRDM16, PRIM1, PRIMA1, PRR11, PRRX1, PRTFDC1, PRXL2B, PSAT1, PSMC3IP, PSME1, PSPH, PSRC1, PTER, PTGFRN, PTTG1, PTX3, PXMP2, PXYLP1, PYGM, QDPR, RAB30, RAB33A, RAB34, RABGAP1L, RAC3, RACGAP1, RAD51, RAD51AP1, RAD54B, RADX, RANBP17, RAP1GAP2, RASGRP2, RBM3, RCAN2, RCOR2, REEP6, RFC2, RFC3, RFC4, RFC5, RGS4, RHOF, RHOQ, RIMKLA, RMI2, RNASEH2A, RNF207, RNF6, ROBO2, ROGDI, RORA, RPA3, RPL22L1, RPL39L, RRAD, RRAGD, RRM1, RRM2, RUMY1, RUMY2, RUMY4, RYR2, S100A16, S100A4, SACK1D, SAMD4A, SARS2, SASS6, SCG2, SCLT1, SCN2B, SCN5A, SDK1, SEC14L5, SELENOM, SELENOP, SEMA3C, SEMA6D, SERP1, SFRP1, SGCA, SGO2, SH3BGR, SH3BP2, SHCBP1, SHD, SHMT2, SIGIRR, SKA2, SKA3, SLC16A3, SLC16A7, SLC1A1, SLC25A4, SLC25A43, SLC25A6, SLC27A6, SLC2A10, SLC2A14, SLC2A3, SLC35D3, SLC35F6, SLC44A1, SLC4A4, SLC67A1, SLC7A1, SLC8A1, SLF1, SLMAP, SMC2, SMC4, SMIM5, SMYD1, SNRNP25, SNX24, SOCS2, SORL1, SPAG5, SPC24, SPC25, SPEG, SPHKAP, SPMIP6, SQLE, SRL, ST3GAL4, STAT6, STAU2, STC1, STIL, STK39, STMN1, STMN2, SUCNR1, SULF1, SULT1A1, SULT1E1, SUPT20H, SUV39H2, SYNDIG1, SYNGR1, SYNGR3, SYT13, SYT7, TCAF1, TCAP, TCEA3, TCF19, TENM2, TFRC, TGFB1I1, TGFBI, TGFBR3, THEM4, TIFA, TIMELESS, TIPIN, TK1, TM4SF1, TMEM139, TMEM14A, TMEM178A, TMEM185B, TMEM220, TMEM40, TMEM45A, TMEM74, TMSB15A, TMSB15B, TMTC2, TNMD, TNNI3, TNNT1, TNS1, TOP2A, TPD52, TPI1, TPM4, TPRKB, TPX2, TRH, TRIB3, TRIM59, TRIP13, TSPAN32, TSPAN5, TSPO, TTK, TTYH2, TUBA1A, TUBA1B, TUBA1C, TUBA3C, TUBA3D, TUBB, TUBB2A, TUBB4B, TUBE1, TXLNB, TXNIP, UAP1L1, UBE2C, UBE2S, UBE2T, UCP2, UHRF1, ULK4, VCAM1, VEGFA, VEGFC, VRK1, WNK1, WNT5A, WT1, WWOX, XIRP2, XPO4, YARS1, YEATS4, ZBTB42, ZC3HAV1L, ZCCHC24, ZFP36L1, ZNF367, ZNF382, ZNF608, ZNF850, ZWINT
Column: 204_2016_1668_MOESM2_ESM.xlsx-Transcriptomics_data-DOX-DEG-Unnamed_4
Caption: Supplementary material 2 (XLSX 46 kb)

Genes (65): ABRA, ACE2, ALDH1A3, AQP10, AREG, CAMK1D, CASQ2, CD24, CDKN1A, CDKN2B, CEMIP, CPE, DNAI3, EFEMP1, EFHD1, ETV5, F11R, FAS, FDXR, GABRB2, GDF15, GPNMB, H4C1, H4C11, H4C12, H4C13, H4C14, H4C15, H4C16, H4C2, H4C3, H4C4, H4C5, H4C6, H4C8, H4C9, HS3ST3A1, ITM2A, JAG1, MDM2, MYOT, NDNF, NEBL, NEFL, NPPB, NRCAM, PAIP1, PRKX, RAI2, RRM2B, SCG2, SLC16A6, SLC6A6, SPATA18, SULF2, SYNPR, TMEM40, TNFRSF10A, TNFRSF10C, TRIM22, TRPC4, UPP1, VAT1L, XRCC4, ZMAT3
Column: 204_2016_1668_MOESM2_ESM.xlsx-Transcriptomics_data-DOX-DEG-Unnamed_6
Caption: Supplementary material 2 (XLSX 46 kb)

Genes (165): ANLN, ARG2, ASPM, ATAD2, AURKB, AVIL, BIRC5, BLM, BORA, BRIP1, BUB1, BUB1B, C18orf54, C5orf34, CA14, CCNA2, CCNB1, CCNB2, CCNE2, CDC20, CDC25C, CDC45, CDC6, CDC7, CDCA2, CDCA3, CDCA5, CDCA7, CDCA8, CDK1, CDKN2C, CDKN3, CENPA, CENPE, CENPF, CENPH, CENPK, CENPN, CENPU, CENPW, CEP152, CEP55, CHEK1, CIP2A, CKAP2L, CKS2, COL15A1, DDIAS, DEPDC1, DLGAP5, DSCC1, DSN1, DTL, ECT2, ESPL1, EXO1, EZH2, FAM111B, FANCD2, FANCI, FBXO5, FOXM1, GAS2L3, GGH, GINS1, GINS2, GTSE1, H4C1, H4C11, H4C12, H4C13, H4C14, H4C15, H4C16, H4C2, H4C3, H4C4, H4C5, H4C6, H4C8, H4C9, HELLS, HJURP, HMGB2, HMMR, IFI16, IQGAP3, KIF11, KIF14, KIF15, KIF18A, KIF18B, KIF20A, KIF23, KIF2C, KIF4A, KNL1, KNTC1, MAD2L1, MCM10, MCM2, MCM5, MCM6, MELK, MIS18BP1, MKI67, MND1, NCAPG, NCAPG2, NCAPH, NDC80, NEIL3, NEK2, NEMP1, NUF2, NUSAP1, NXPH2, OIP5, PBK, PCLAF, PEG10, PHF19, PIMREG, PLK4, PLSCR1, POLE2, POLQ, PRC1, PRIM1, PRR11, PRTFDC1, PSRC1, PTTG1, RACGAP1, RAD51, RAD51AP1, RMI2, RRM2, RUMY1, RUMY2, RUMY4, SACK1D, SGO2, SHCBP1, SLC35F6, SMC4, SPAG5, SPC24, SPC25, TCF19, TK1, TMSB15A, TMSB15B, TMT1A, TOP2A, TPX2, TRIM59, TRIP13, TTK, UBE2C, UBE2T, UHRF1, WT1, ZNF367, ZWINT
Column: 204_2016_1668_MOESM2_ESM.xlsx-Transcriptomics_data-DOX-DEG-Unnamed_7
Caption: Supplementary material 2 (XLSX 46 kb)

Genes (177): ABRA, ACE2, AEN, ALDH1A3, AMIGO2, APLP1, AQP10, AREG, ARL4C, ARMC9, ATP2A2, AVPR1A, BHLHE41, BICD1, CAMK1D, CCDC80, CCN2, CD24, CD55, CDK2AP2, CDKN1A, CDKN2B, CEMIP, CHODL, CHST11, CLDN1, CLSTN2, COL4A4, CPE, CSGALNACT1, DCP1B, DDIT3, DKK1, DNAI3, DNAJB11, DNAJB9, DNAJC3, DOK5, DRAM1, DUSP4, DUSP6, DYNLT3, EDEM1, EFEMP1, EFHD1, ELOVL7, ENDOD1, EPHA2, ERO1B, ETV5, F11R, FAS, FDXR, FSCN1, FST, GABRB2, GALNT5, GDF15, GFPT1, GPNMB, H4C1, H4C11, H4C12, H4C13, H4C14, H4C15, H4C16, H4C2, H4C3, H4C4, H4C5, H4C6, H4C8, H4C9, HERPUD1, HS3ST3A1, HS6ST2, HSPA13, HSPA5, HSPA6, HYOU1, IGFBPL1, INHBE, IRS2, ITGA1, ITGA6, ITM2A, JAG1, KCNJ2, KIT, KLF5, LACC1, LAMA1, LIX1, LURAP1L, MAP2, MASP1, MCOLN3, MDM2, MDN1, MELTF, MFGE8, MTFR1, MYO1D, MYO5B, MYO6, MYOT, NDNF, NEBL, NEFL, NPPB, NR0B1, NRCAM, NRG1, NRXN3, P3H2, PAIP1, PCDH8, PCK2, PDIA4, PHLDA1, PHLDA2, PHLDA3, PLPP5, PMAIP1, PPM1H, PRKX, PROM1, PRSS23, PTCHD1, PTGER4, PTP4A1, QPCT, RAB39B, RAI2, RAP2B, RAPGEF5, RCAN1, RGCC, RNF182, RRM2B, SEC11C, SEC24D, SESN2, SH3BP5, SH3GL2, SHC4, SLC30A9, SLC3A2, SLC6A6, SLC7A5, SOX9, SPATA18, SPCS3, SPRED2, SPRY4, SULF2, SYNPR, THBS1, THBS4, TLE1, TMEM268, TMEM40, TNFRSF10A, TNFRSF10C, TNFRSF10D, TNFRSF21, TPM1, TRIB3, TRIM22, TRPC4, UCHL1, UPP1, VAT1L, VDR, XRCC4, ZMAT3
Column: 204_2016_1668_MOESM2_ESM.xlsx-Transcriptomics_data-DOX-DEG-Unnamed_9
Caption: Supplementary material 2 (XLSX 46 kb)

Genes (307): ABCA8, ACTA1, ADAMTS6, AK4, ALDOC, ANLN, ASPH, ASPM, ATAD2, AURKA, AURKB, AVIL, B3GALT2, BARD1, BIRC5, BLM, BNIP3, BORA, BRINP3, BRIP1, BUB1, BUB1B, C18orf54, C4A, C4B, C5orf34, C7, CA14, CACNA1G, CAVIN4, CCDC14, CCDC34, CCNA2, CCNB1, CCNB2, CCNE2, CDC20, CDC25A, CDC25C, CDC45, CDC6, CDC7, CDCA2, CDCA3, CDCA5, CDCA7, CDCA8, CDK1, CDK2, CDKN2C, CDKN3, CENPA, CENPE, CENPF, CENPH, CENPK, CENPM, CENPN, CENPU, CENPW, CEP152, CEP55, CHAF1A, CHEK1, CIP2A, CKAP2L, CKS2, CMYA5, COL11A1, COL15A1, CORIN, CPAP, CRIP1, DBF4, DDIAS, DEPDC1, DHFR, DLGAP5, DMD, DNA2, DRD1, DSCC1, DSN1, DTL, ECT2, EFHC2, EFNB3, ERBB3, ESPL1, EXO1, EZH2, F3, FAM111B, FAM124A, FAM13A, FANCD2, FANCI, FBXO5, FEN1, FGF12, FGF18, FGF7, FIGNL1, FITM1, FNDC5, FOXM1, FPGT-TNNI3K, FREM2, FSBP, FXYD6, G2E3, GAS2L3, GATM, GGH, GINS1, GINS2, GINS3, GPR22, GPSM2, GTSE1, H4C1, H4C11, H4C12, H4C13, H4C14, H4C15, H4C16, H4C2, H4C3, H4C4, H4C5, H4C6, H4C8, H4C9, HELLS, HEY2, HJURP, HMGB2, HMMR, ICAM4, IFI16, IFIT1, IGF2, IGFBP3, IGFBP5, IL17RD, INS-IGF2, IQGAP3, IRX4, ITGB3BP, ITGB8, JAK2, KCNIP4, KIF11, KIF14, KIF15, KIF18A, KIF18B, KIF20A, KIF23, KIF2C, KIF4A, KLF12, KLHL13, KLHL41, KNL1, KNTC1, KPNA2, LAMB1, LDHA, LGALS1, LMNB1, LMO7, LMOD3, MAD2L1, MCM10, MCM2, MCM3, MCM4, MCM5, MCM6, MCM7, MELK, MFAP4, MGAT4C, MGP, MIB1, MIS18BP1, MKI67, MND1, MSS51, MYBL1, NAALAD2, NASP, NCAPG, NCAPG2, NCAPH, NDC80, NEIL3, NEK2, NEMP1, NLGN1, NRAP, NREP, NUF2, NUSAP1, NXPH2, OIP5, PBK, PCDH18, PCLAF, PDE1C, PDE4DIP, PDK1, PEG10, PGR, PHACTR1, PHF19, PHLDB2, PIK3R1, PIMREG, PLK4, POLE2, POLQ, POSTN, PPP1R1A, PPP1R3A, PPP2R3A, PRC1, PRDM16, PRIM1, PRR11, PRTFDC1, PSMC3IP, PSRC1, PTTG1, PTX3, RACGAP1, RAD51, RAD51AP1, RAD54B, RASGRP2, RBM39, RESF1, RFC2, RFC3, RFC4, RMI2, ROBO2, RPL39L, RRM1, RRM2, RUMY1, RUMY2, RUMY4, RYR2, SACK1D, SEMA6D, SGO2, SHCBP1, SLC16A3, SLC16A7, SLC35F6, SMC2, SMC4, SOCS2, SPAG5, SPC24, SPC25, SPDL1, SRL, STC1, STIL, STMN2, SULT1E1, SYT13, TAFA2, TCEA3, TCF19, TGFBR3, TIFA, TK1, TMEM178A, TMSB15A, TMSB15B, TMT1A, TNFRSF19, TNMD, TNNI3K, TOP2A, TPR, TPX2, TRIM59, TRIP13, TSPAN5, TTK, TXLNB, UBE2C, UBE2T, UHRF1, VCAM1, VRK1, WT1, XIRP2, ZNF367, ZWILCH, ZWINT
Column: 204_2016_1668_MOESM2_ESM.xlsx-Transcriptomics_data-DOX-DEG-Unnamed_10
Caption: Supplementary material 2 (XLSX 46 kb)

Genes (520): ABI3BP, ACOT8, ACVR2B, ACVRL1, ADAMTS16, ADAP1, ADCK5, ADCY9, ADGB, ADI1, ADRM1, AGR2, AIF1L, AKAP13, ALAS1, ALMS1, ALPI, AMER3, ANGPTL2, ANKRD11, ANTKMT, AP4M1, AREL1, ARHGAP4, ARHGEF40, ARL13A, ARL6IP4, ARRB1, ASB1, ASB6, ASB7, ASCL2, ASH1L, ATE1, ATG4B, ATG5, ATN1, ATP2B4, ATRAID, ATRX, B3GALNT2, BANF1, BARHL2, BBOF1, BCL10, BCL2L10, BCL2L13, BCORL1, BDP1, BECN1, BIK, BOLA2, BOLA2B, BRCC3, BRWD1, BTN3A2, C11orf68, C14orf180, C17orf67, C19orf73, C1QC, C1QTNF2, C1QTNF8, C1S, C22orf15, C4orf50, C8orf48, CABP5, CAPN12, CAPNS1, CAPNS2, CAVIN1, CCDC157, CCDC169-SOHLH2, CCDC170, CCDC178, CCDC186, CCDC27, CCDC7, CCM2, CCNL2, CD164, CD22, CD226, CD24, CD276, CD3E, CDH6, CELF1, CEP43, CEP63, CERK, CES5A, CFP, CHCT1, CHMP1B, CIITA, CLK2, CLPP, CMSS1, CMTR1, CNOT2, COG3, COG8, COL11A1, COL13A1, COL14A1, CORO1A, CORO1C, CPT1C, CRELD1, CRMP1, CSF2RB, CSRNP3, CSTL1, CTNNA2, CYP8B1, DAPK2, DDB1, DDT, DDTL, DDX52, DDX55, DEPDC1B, DERA, DEUP1, DGKD, DGKG, DHRS3, DIO1, DIP2C, DIRAS2, DKK3, DLC1, DLGAP1, DNAJB1, DNAJC10, DR1, DSN1, DTYMK, ECHDC1, EDEM2, EEIG1, EFNB2, EIF2S1, EMC3, ENOX1, EOGT, EOLA2, EPHB6, ERCC8, ERG, ERMN, EXD3, EYA4, F11, F5, FAM131A, FAM162A, FAM3B, FAM53C, FAM9A, FANCG, FCRL3, FGD6, FMO3, FRK, FSCB, FTL, FXYD5, GAB3, GAPVD1, GHRL, GIPC1, GJA3, GLDC, GLI3, GLIS1, GNAI3, GNAL, GNAO1, GNE, GPBAR1, GPR12, GPR156, GRIA2, GRIN1, GRIP1, GSPT2, GTSF1L, GUCA1A, GUCA1C, H2BC18, H3C13, H3C14, H3C15, HACD4, HAX1, HBP1, HELT, HERC2, HHIPL1, HINT1, HIP1, HIPK4, HLCS, HOXC4, HOXC8, HS2ST1, HYAL1, IDI2, IFNA2, IFT80, IL17RC, IL5RA, IL9R, IMPDH1, INTS3, IPPK, IQCC, IQCE, IRX2, ISL1, ITGA1, ITGA2B, ITM2A, IZUMO4, JAKMIP3, JHY, JPH4, KCNH1, KCNMB1, KNG1, KRT5, KRT9, KRTAP19-4, KRTAP5-5, LAMP2, LARP1B, LARS2, LAX1, LCNL1, LENG8, LINGO2, LRCOL1, LRFN1, LRRC36, LTBP1, LYPD1, LYPD4, M6PR, MAN1B1, MANBA, MAOA, MAP2, MARK2, METTL16, METTL6, MFGE8, MLEC, MMEL1, MNAT1, MORC2, MRC1, MRO, MRPL14, MRPL20, MRPL43, MRPL9, MSL3, MTF2, MTMR3, MTUS1, MXRA5, MYL6B, MYO9A, MYOF, NAPRT, NARF, NAV1, NDE1, NEDD4L, NETO1, NEUROD1, NEUROG3, NFX1, NGEF, NLGN1, NLN, NOBOX, NOL7, NRAP, NRG2, OCEL1, OCSTAMP, OLFM1, OPN5, OR6B1, ORM1, ORM2, OSBPL10, OSBPL3, OSBPL7, OTUD4, P3H1, PAG1, PALMD, PCDH18, PDE3A, PDF, PDHB, PDIK1L, PDZRN3, PEG3, PELI2, PEX11B, PHF13, PHF8, PICALM, PIGG, PIK3R1, PIPOX, PITHD1, PITRM1, PIWIL1, PKD1L3, PLA2G12B, PLEKHH3, PLIN4, PLXDC2, PMPCA, PNLDC1, PODN, POM121, POP5, POSTN, PPP1R12B, PPP1R7, PPP6R3, PQBP1, PRDX2, PRMT5, PRMT9, PRPF4, PRR3, PSMB8, PSMD1, PSMD7, PSMG4, PTGIR, PTPRG, PXN, QRFPR, RAB11FIP2, RAB11FIP3, RAB29, RAB3C, RAC1, RAC2, RANBP3L, RAPGEF4, RASD1, RASSF1, RASSF4, RASSF5, RBM24, RBM46, RBM48, REC8, REM2, RFLNB, RGS12, RGS9BP, RHBDF1, RHOT1, RIPOR2, RIPOR3, RIPPLY2, RNGTT, RNPS1, ROR2, RP9, RPS28, RSPH10B, RSPH10B2, RSPRY1, RTEL1, RTN2, RUVBL2, SARAF, SAYSD1, SCNM1, SDE2, SEC13, SEC16B, SEMA6B, SERHL2, SERPINF1, SESN3, SF3B2, SH2B2, SIM2, SLAMF1, SLC16A1, SLC17A9, SLC25A37, SLC27A3, SLC30A5, SLC35H1, SLC36A2, SLC6A3, SMAD1, SMC1A, SMG7, SMIM19, SMIM7, SMURF1, SOHLH2, SORBS2, SPC24, SPIB, SREBF1, SRRM2, SRSF11, SRXN1, SS18L1, STAG1, STEAP1B, SWSAP1, SYNCRIP, SYNRG, TAAR5, TAFA3, TAFA5, TBX1, TCF4, TCTN3, TEDC1, TEDC2, TEKTL1, TENT5A, TEX264, THBS2, THSD4, TIPRL, TLN2, TMC7, TMEM179, TMEM72, TMPRSS7, TMSB10, TNFAIP2, TNFAIP8L2-SCNM1, TNFSF9, TNS4, TOB2, TOX3, TPD52, TRIM13, TRIM37, TRIM39, TRIM71, TRIP4, TRIQK, TRMT2B, TRPC5, TRPC7, TSHZ3, TSPAN5, TSSC4, TSSK1B, TTC23, TTI1, TUBGCP3, TXNDC8, TXNRD2, UBE2E1, UBE2W, UBE3C, UCHL5, ULK2, USH2A, UVSSA, VCPIP1, VIL1, VWA7, WASHC2A, WASHC2C, WDR48, WDR49, WDR83OS, WDR87, WHRN, WNT10B, WNT16, YY1AP1, ZC3H14, ZCCHC24, ZFR, ZIM2, ZNF160, ZNF2, ZNF257, ZNF490, ZNF540, ZNF563, ZNF628, ZNF692, ZNF701, ZNF705G, ZNF708, ZNF740, ZNF786, ZNF799, ZNF878, ZNRF1, ZNRF4, ZSCAN30, ZSWIM9, ZWINT
Column: 204_2016_1668_MOESM3_ESM.xlsx-miR-187-3p-has-miR-187-3p
Caption: Supplementary material 3 (XLSX 401 kb)

Paper: PMC5104806 (part 1 of 7)
